Paper: PMC12667492
Source: Rummagene, which extracts columns of genes from supplementary tables. Genes are given as human symbols even where the study used another organism, and not in the table's order.

Column: ADVS-12-e10960-s001.docx-0-Page
Genes (7): RPS18, RPS27, RPS28, RPS15, RPS23, RPS25, FAU
